Paper: PMC6353964
Source: Rummagene, which extracts columns of genes from supplementary tables. Genes are given as human symbols even where the study used another organism, and not in the table's order.

Column: 41598_2018_37521_MOESM1_ESM.docx-0-Gene
Caption: expression was much higher than ΔNp73 and ΔN’p73 in DLD1 and HT29 cells (Fig. **S1A**)  Supplementary Material
Genes (11): B3GALT5, FUT2, FUT3, GAPDH, GTF3A, NEU1, NEU2, NEU3, NEU4, ST3GAL3, TCEAL1
